Paper: PMC12095150 (part 1 of 3)
Gene lists read by software from the paper's tables and supplementary files (Rummagene). Names were converted to human gene symbols, whatever the organism studied; row order is not kept.

Column: Table1.xlsx-Table_S1-Unnamed_2
Genes (16): CCL20 FLT1 FOLR2 HIF1A CD68 CD86 CEACAM8 GPNMB TREM2 CD274 FUT4 CXCL9 CD33 CXCL10 TNF SPP1

Column: Table3.xlsx-Fig2a_Gene_sets_Mulder_2021-Gene_sets_obtained_from_Mulder_et_al_2022_https_doi_org_10_1016_j_immuni_2021_07_007
Genes (445): SVIL PNISR TADA3 SCIMP BCL2A1 RPL11 ROGDI RPSA CUX1 RGS18 SIGLEC10 PSMB10 MED4 PSMB9 GNG2 CFL1 GPSM3 LRRC25 LRRFIP1 AP1S2 PRAM1 ERGIC1 CDKN2D RABGAP1L ZFAND5 MSN NACA PPDPF SF1 SH3BGRL3 KLF3 RSL1D1 CD300C SYF2 CIRBP POU2F2 WARS1 CPPED1 CCNI VASP CDC42EP3 CTSS PFDN6 SOX4 RBM3 LTA4H STK17B ATG16L2 HLA-E BRI3 TNFSF10 ACAA1 IER5 PPP1CA UBE2I PIK3AP1 ICAM2 RPL10A ARPC3 RXRA EVI2B RPS4X DOCK5 PKN1 EIF4E2 UQCRB RPL10 HADHA RASAL3 JUNB TCIRG1 LYN NUDT16 ZBTB7A ICAM3 EIF2S3 S100A11 TMEM154 GIMAP7 MAP2K3 CAP1 MXD3 ARPC5 CDA TSC22D3 UNC93B1 KRAS FXYD5 SSH2 CALHM2 CORO1A ZNF580 DAZAP2 APOBEC3C TBC1D10C IFITM2 IFI30 RPL18A BTG1 CD79B PPM1N DEDD2 H1-10 SNX20 NAA10 ITGAL RPS29 EVL SSBP4 TBXAS1 CX3CR1 PPCDC BIN2 TRAPPC1 GSTK1 TESC TUBA4A CRBN APOBEC3A HCLS1 ABI3 ARRB1 TXNIP SELPLG CASP1 PLAC8 DUSP5 MAFB ZDHHC1 CAPZA1 GIMAP2 RPL35A CD52 COX7A2L TERF2IP RHOG LGALS9 PILRA PSMA4 S1PR4 EIF3L GLIPR1 LSM10 RPL36A ZNF703 RNF144B PYCARD DOK2 MTMR11 SLC7A7 PDLIM2 RPL31 SSR2 RALB CD300A CFP LTB LMO2 ARPC2 TMEM9B NADK KLF2 VMP1 CXCL16 RAB8A VMA22 BTK IDH3G ATG3 ERICH1 UTRN N4BP2L2 FLI1 IKZF1 ADA AGTRAP TKT EEF2 EIF4A2 CAPZA2 PAG1 PTP4A2 SLC2A6 COX6A1 NOL7 ARHGAP4 LILRB1 CD68 SERPINA1 BLVRA LYL1 NR1H2 CDH23 SH3BGRL FAM89B LCP1 LYST SSNA1 HLA-C ANKRD13D RHOB MYD88 RIN3 PGLS FGR CAPZB RPL26 EMP3 SHKBP1 TUBA1A LEPROTL1 RSL24D1 WAS CYTH4 ARHGAP27 STK10 ARID3A SUN2 FCER1G PABPC1 MKRN1 CCDC88C HHEX RPL5 CYTIP FKBP1A ACTB LST1 CNIH4 CCDC57 SEC11A TPM3 UBE2J1 ANP32B PSMD4 FMNL1 TPPP3 FLNA PTP4A3 CD300E GPBAR1 DIAPH1 NUMB SLC25A6 CHST2 AP2A1 EIF3E SNX10 COMMD7 RALY PAIP2 MAPKAPK3 IMPDH1 DPEP2 HMGN2 OAZ1 CD47 SH3BP2 SPN SP110 SEPTIN6 LILRB2 TBCB HCK GYG1 GCH1 ARRB2 RHOF TMC6 STX10 DBNL HRH2 PRKCB HIGD2A CFD CLEC7A TLE4 CDKN1C AIF1 DRAP1 CD37 CSK RNH1 MTSS1 RGS19 MRPS35 GDI2 BID RAB24 SLC31A2 SLC24A4 EIF3H BLOC1S1 SEPTIN9 PTPN18 RPL14 LIMD2 EIF3D CHMP4B CSNK2B NCF2 MYO1G DUSP6 NAAA SUPT4H1 RPL4 ARPC4 RARA CDC42 FAM32A RBCK1 IFITM3 ALDOA SH3BP1 SNX18 CCND3 SYTL1 PPP1R12A PABPC4 FGD2 TCF7L2 SNRPB MTHFS ARAP2 SLC43A2 EIF3F FCGR3A PPM1G RRAS CEBPB UNC119 PTGES3 RPL30 ARHGAP30 NAP1L1 MYL6 SRSF5 LY6E PGAM1 GAPT PLAGL2 TNFRSF14 PRELID1 WDR11 ITGA4 TGFB1 CKB PTPN6 SHISA5 ACTR3 TMPO CNN2 ARL6IP5 MBD2 HMOX1 ARPC1B GNAI2 CSF1R MARCKSL1 PHF19 LFNG AIP VAMP2 PTPRC ARHGEF1 CCZ1 MYO1F S100A4 ZRSR2 HAGH CYFIP2 CEBPA VPS28 MS4A7 PSME1 ARRDC1 ICAM4 PFN1 RASSF5 CD48 RPL21 TRAF3IP3 CAPNS1 RPS19 PRR13 TMEM134 OXR1 NFKBIZ PGK1 TSC22D4 EEF1A1 HSD17B11 CD55 FYN NKTR CCM2 BATF3 PCGF5 OTUB1 DOCK8 CALM3 TNFRSF1B RAC2 RPS27 COTL1 OAS1 SH2D3C ARHGDIB AMPD2 SLC11A1 GBP2 LYPLA1 S100A6 GNB2 SECTM1 FOXP1 RASGRP2 ABHD3 FKBP8 TSPO CASP4 OXA1L MAP3K1 RGL4 RHOC RAP1B RPL27A SPI1 SNAP23 RELT CCDC12 STXBP2 GMFG LSM6 LILRA2 SIRT7 RPS15A FAM110A SLC44A2 CAMK1 GRK6 RPL8 EIF3K RPL23A SERP1

Column: Table3.xlsx-Fig2a_Gene_sets_Mulder_2021-Unnamed_1
Genes (168): PLTP MS4A4A HSP90B1 ARL4C CTSD CLTC F13A1 EGR1 RGS10 ME1 CCL3 PMP22 ITGB5 PLD3 HSPB1 CXCL3 CD4 C1QB GLUL KCNMA1 HSP90AA1 NRP1 ADAP2 PRDM1 TMEM37 FUCA1 HLA-DPA1 HERPUD1 VOPP1 FCGR2A C1QA TNFRSF21 GPNMB FOSB HBEGF ENPP2 IL2RA GNPDA1 ICAM1 NENF CITED2 NR4A3 AHR FTL CCL18 ZFHX3 IER3 CD59 CTSB MS4A7 CTSZ MAFB UBB ATF3 SPRED1 HLA-DPB1 FCGRT NPC2 MAF SDC3 NCF4 CCL4 ARL6IP1 APOC1 DAPK1 PTMS CXCL12 ZFP36L1 CYFIP1 IDH1 CXCL2 LMNA TFRC QKI LPAR6 CTSC CD14 EGR2 TNFAIP3 AP1B1 ARHGAP18 RNASE1 NR4A2 HSPA1B HLA-DRA TCF4 NR4A1 FPR3 RNASE6 HLA-DQA1 PSAP MERTK RGL1 STAB1 RB1 FGL2 GPR183 PRXL2A C1QC FRMD4B TSPAN4 TIPARP SLCO2B1 LAMP1 HES1 CD74 C2 HLA-DMA MSR1 HSPA1A CKS2 ITM2B HMOX1 HSPH1 STMN1 DAB2 TGFBI SLC40A1 SGK1 TMEM176B LIPA LACC1 MARCKS LY96 AP2A2 DNAJB1 MFSD1 RGS1 AXL CD81 JUN MS4A6A CREG1 ANKH CD83 BAIAP2 DNASE1L3 HLA-DRB1 ZNF331 TIMP2 GATM ABCA1 PRNP TTYH3 AKR1B1 WWP1 PDK4 MPEG1 BTG2 DNAJA4 GPR34 CHMP1B IGF1 CREM ETV5 ATP1B1 SASH1 SLC7A8 VMO1 SERPINF1 TMEM176A APOE LGMN A2M CCND1 HSP90AB1 SPATS2L HLA-DMB

Column: Table3.xlsx-Fig2a_Gene_sets_Mulder_2021-Unnamed_2
Genes (66): GRN APOC1 NUPR1 GM2A MGST3 GPNMB TMEM176A TREM2 MMP9 ATP6V1F A2M PLIN2 DNASE1L3 SDC2 CALR LAMP1 SDS TMEM176B CYP27A1 OTOA ACP5 VAT1 GSN PRDX1 FPR3 NPC2 FABP5 CCL18 IGSF6 LGMN RNASE1 CD63 CREG1 C1QA LGALS3 FUCA1 PLD3 TXN FTL FABP3 FAM20C CAPG ASAH1 PLA2G7 C3 SPP1 PSAP CTSD HEXB NPL CTSZ CTSA PLTP APOE CD81 FCGRT CD9 CTSB NR1H3 BCAP31 MMP14 CD59 LIPA ANXA2 C1QB C1QC

Column: Table3.xlsx-Fig2a_Gene_sets_Mulder_2021-Unnamed_3
Genes (98): IFITM2 LGALS9 XRN1 RABGAP1L PML ISG15 ADAR CMPK2 PSMB8 CXCL10 TIMP1 IFIT3 NMI USP18 IFIT1 WARS1 APOL6 LAP3 EIF2AK2 CCL2 OAS1 GIMAP4 RIGI ATF5 PLSCR1 MNDA OAS2 UBE2L6 SSB IRF1 SERPING1 SP100 IL1RN PLAC8 RSAD2 IFIH1 ANKRD22 TNFSF10 CD69 GLUL GBP5 OAS3 NAPA NEXN PSME2 VAMP5 RBCK1 DYNLT1 IFI6 EPSTI1 DDX60L GCH1 CCR1 IFI16 CCL8 STAT1 PLEK SP110 MT2A PSMB9 SAMD9 PSMA4 CHMP5 PNPT1 BAZ1A NUPR1 ISG20 IFITM1 IFI27 STAT2 RNF213 APOBEC3A TRIM22 IFI44 PARP9 HERC5 TAP1 CXCL11 IL4I1 GBP4 IDO1 ZC3HAV1 SPATS2L XAF1 LY6E BST2 TNFSF13B IFIT2 GMPR SAMD9L IFI35 GBP1 PARP14 IFITM3 C4A OASL IFI44L IRF7

Column: Table3.xlsx-Fig2a_Gene_sets_Mulder_2021-Unnamed_4
Genes (34): AP1S2 CORO1A IFITM3 POU2F2 S100A10 IFI30 COTL1 CD52 TSPO S100A6 C5 RHOC LIMD2 PLAC8 KLF2 CD37 LST1 IFITM2 FGR SH3BGRL3 PRELID1 TXNIP FKBP1A SERPINA1 CD300E LTA4H EMP3 PTPN6 S100A4 APOBEC3A STXBP2 RPL18A PTP4A2 CFP

Column: Table3.xlsx-Fig2a_Gene_sets_Mulder_2021-Unnamed_5
Genes (91): TXN LILRB4 HAPLN3 IDO1 CXCL10 CTSC MMP9 TNFAIP2 DNASE1L3 BIRC3 HLA-C SOD2 ATOX1 TMEM176B ENPP2 HLA-B WARS1 NINJ1 CD40 PSME2 IL7R NR1H3 TNFSF10 ISG20 LAP3 CXCL9 ICAM1 CD63 CD38 PTGDS HLA-DRB5 SNX10 CXCL1 C1QA VAMP5 PLEKHO1 SLAMF8 B2M MTHFD2 GBP1 HLA-DQA1 PPA1 C1QB PARP14 SERPING1 APOE PRDX1 HLA-DRA CCL18 IL18BP IRF1 PLEK TNFSF13B GBP2 SLAMF7 PLAAT4 C6 PLA2G7 GBP5 ATF5 HLA-DQB1 DRAM1 GBP4 CST7 HLA-DRB1 APOL3 HLA-DPB1 TMEM176A PSMB8 IL4I1 IL32 CXCL11 CD74 MT2A UBE2L6 CTSZ ISG15 LITAF HLA-DPA1 CCL4 CD274 HLA-A TAP1 ANKRD22 PSMB9 LGALS2 STAT1 LAMP3 CCL8 CTSH CTSB

Column: Table3.xlsx-Fig2a_Gene_sets_Mulder_2021-Unnamed_6
Genes (39): HES1 GPR183 CST3 HLA-DRB5 HLA-DPA1 HLA-DMA DNAJB1 ATF3 HSPA1A CXCR4 NR4A2 C7 CPVL JUNB LMNA HLA-DMB NR4A3 HLA-DQB1 SGK1 DUSP2 HERPUD1 CLEC10A IL1B C1QC ZNF331 HLA-DQA1 CD83 HLA-DRA C1QA HSP90AB1 PRDM1 RGS1 CD74 HSPA8 C1QB CHMP1B HSP90AA1 HLA-DPB1 HLA-DRB1

Column: Table3.xlsx-Fig2a_Gene_sets_Mulder_2021-Unnamed_7
Genes (234): EEF1D ITGAM MBNL1 EVI2A RPL35A MYO1G CFP TUBA1A LENG8 TSC22D3 VNN2 CCNL1 CAPN2 MYO1F CRISPLD2 FOS TMEM107 MTMR11 KLF6 MBOAT7 FBXL5 CD52 RASGRP2 ARHGEF40 DUSP1 LILRB2 S100A9 CDC42EP3 APLP2 LRRK2 LTA4H PRKCB HMGB2 SERPINB1 CYP1B1 RPS3A CD37 TREM1 MYH9 RTN3 RPL18A ANXA1 RPL28 PFDN5 CDC42SE1 SELL TLE4 RGS18 BST1 TSPO S100A8 S100A10 RBP7 NUP214 DAZAP2 RPL38 CLEC4A KCNE3 MEGF9 H1-10 ZEB2 COX7A2L STXBP2 ERICH1 AHNAK AP1S2 RPL39 UQCRB NUMB SORL1 CSTA WDR74 CD300E UBA52 COMMD6 PLAC8 CTSS TMEM91 RPL36A CD93 CCND3 LIMD2 CEBPB ZBED11 MGST1 CD302 RPL32 HEBP2 SERPINA1 RPLP1 LST1 UBE2R2 ASGR1 MDM4 S100A12 AGTRAP FPR1 RHOB NCF1 TRMT1 IER2 APOBR NRG1 CKAP4 RPS24 ENTPD1 NDUFB1 CRTAP PLBD1 IQGAP1 ACAP2 CYBB RPLP2 CCNY FLNA POU2F2 CD36 SCAND1 YPEL3 RPL29 SH3KBP1 RGS2 PTPRC RCSD1 CDC42 TMEM170B RPS28 PLP2 RXRA CCR2 FMNL1 GPSM3 USP3 TMEM167A POLE4 MNDA ZNF467 TLR2 DUSP6 S100A4 VAMP2 RPL37 VCL TRAF3IP3 FKBP1A HSD17B11 EIF3E SULT1A1 CREB5 IRAK3 GCA TMEM71 TUBA4A EIF3H GMFG RPL36 DMXL2 CDA VIM MCL1 PGLS ADD3 CEBPD RPL26 RPL7 RPS11 RPS14 SLC25A37 CNPY3 EIF4E3 LYZ LSM6 TKT RPS15 DPYD LGALS1 SH3BGRL3 LYST RPL21 METTL9 SULF2 HCST CSF3R RPS15A RASSF2 LCP1 CD44 FXYD5 CD55 SET CARS2 KLF2 SLC2A3 LTB4R QPCT AGTPBP1 CDKN2D EMP3 TNFSF13B TXNIP HIPK3 PABPC1 RPL12 EIF2S3 EMB CORO1A LGALS2 NRGN IL17RA VCAN CLEC7A PGD GLIPR2 EIF3M ZFP36L2 NFE2 ACTB SLC11A1 CCDC69 SSH2 PSTPIP1 VMP1 LRRFIP1 OSCAR RPL34 RPL13 ASGR2 EVI2B S100A6 JUND EFHD2 MSN H3-3B FGR

Column: Table3.xlsx-Fig2a_Gene_sets_Mulder_2021-Unnamed_8
Genes (114): C9 RNF125 ISG20 SLFN5 GIMAP7 ETS1 PDCD4 CXCL13 CD2 FKBP11 CNOT6L ZFP36L2 IL7R CTSW CD3D CMC1 GZMH RPS3 PRDM1 BCL11B TNFRSF4 IFITM1 SLC38A1 CORO1A CLIC3 CD6 ITM2A PIK3IP1 CD52 PPP2R5C CD247 CCL4 OCIAD2 DUSP4 CST7 RPS15A IL2RB CD3E LTB CHST12 CYTIP CD27 KLRD1 NKG7 LBH RAC2 RUNX3 FGFBP2 SEPTIN1 GZMM CD3G RORA TUBA4A ODF2L XCL1 SYNE2 CD7 SYTL3 KLRF1 AKNA GPR171 BATF FYN IL2RG CD8B IKZF3 RHOH GNLY GZMA BIRC3 LAT CD69 TNFRSF18 CCL5 DUSP2 PRF1 LCK STAT4 TSC22D3 EVL SH2D1A RASGRP1 ACAP1 PTPN7 CCND2 KLRB1 RNF19A PNISR IL32 PYHIN1 STK4 TIGIT ZAP70 STK17A CXCR4 HOPX PCSK7 PIM2 ICOS RPS27 LAG3 CD8A KLRG1 SIT1 CD96 CLEC2D GZMB SPOCK2 BTG1 PRKCH ARL4C PLAAT4 SH2D2A GNG2

Column: Table3.xlsx-Fig2a_Gene_sets_Mulder_2021-Unnamed_9
Genes (205): LMNB1 NENF HLA-DRB5 MZT2A PTMS PARP1 CKAP2 HMGB2 CCNA2 CDC20 COMMD4 CLSPN TUBB4B MGST3 H2AZ2 HELLS PTMA ANLN CENPN CDK1 UBB ANP32B C1QA SNRPD1 TMPO MAD2L1 ALOX5AP MCM7 VDAC3 NDC80 TCF19 KPNA2 NPM1 PTTG1 PRC1 TROAP RACGAP1 USP1 DEK SKA2 RANBP1 HSP90AA1 ENO1 GAPDH NCAPH MCM2 PPIA RBBP7 IDH2 RNASEH2A SMC4 H2AZ1 AURKA SNRPB PA2G4 LSM5 YWHAH MZT2B RHEB CEP55 ZDHHC12 ORC6 MCM4 GGH CDK4 MRPL17 SNRNP25 STMN1 SNRPG CDCA8 GALM PKMYT1 SPC25 CKS2 DNAJC9 DUT MCM3 ICMT RGS1 SHCBP1 EZH2 ASPM NOP56 HNRNPAB LDHB H4C3 RAN LSM4 PAICS TUBB CCNB2 HINT1 KIF22 UQCRQ GMNN TK1 CTSD SAE1 CDCA5 BRCA1 KIFC1 DNMT1 RAD51AP1 CBX5 MRPL51 HMMR NUDT1 RPL39L TPX2 TYMS SVIP UBE2S RRM1 HSPE1 PSME2 SSRP1 NME4 KIF20B ASF1B SPP1 CDKN3 CENPM LIG1 SNRPF CHCHD2 CCNB1 DLGAP5 TACC3 TOP2A KPNB1 RRM2 CENPK NME1 CKLF DHFR ANAPC11 LSM2 HMGB3 TMEM109 GINS2 NASP DYNC2I2 FOXM1 MCM5 RAD21 BUB3 TUBA1B NCAPG CKAP5 TMEM14C BRCA2 GGCT C1QB ARL6IP1 NUSAP1 DDX39A KIF11 PHF19 CARHSP1 AURKB SMC1A UBE2T FEN1 NUCKS1 CDCA3 CCDC34 BIRC5 H2AX COX8A SIVA1 HMGB1 SMC3 ATAD2 DTYMK MCM6 FAM111B UBE2C C12orf57 ZWINT RPA3 CENPF CTSB ANP32E NUF2 MYBL2 MKI67 CACYBP SMC2 CDKN2C SLBP CDT1 DNASE1L3 MELK PLK1 C1QC PCNA HMGN2 CENPE SLC25A5 CENPW TUBA1C KIF23 FAM111A TMEM106C TPRKB

Column: Table3.xlsx-Fig2a_Gene_sets_Mulder_2021-Unnamed_10
Genes (23): ABCA1 MT1M LGALS3 GLUL GPNMB YWHAH APOC1 HMOX1 MT1F FTL PSAP MT2A CXCL1 MT1X CTSD SLC40A1 MT1G MT1E SDS LGMN FUCA1 CTSB IL6

Column: Table3.xlsx-Fig2a_Gene_sets_Mulder_2021-Unnamed_11
Genes (57): MARCKSL1 HSPE1 HSPA1B DNTTIP2 PPP1R15A IFI30 FKBP4 AHSA1 CHORDC1 JUND STXBP2 BAG3 DNAJA4 DNAJB1 HSPA6 TIMP1 BCL2A1 UBB SLC20A1 GADD45B IER5 IL1RN CRYAB G0S2 TSPYL2 CD44 TRA2B HSPB1 DNAJA1 ZC3H12A ZFAND2A NR4A1 PPIF NUDC IL1B SLC2A3 HSPA8 CACYBP KLF2 EREG DDIT3 APOBEC3A INHBA SOD2 HSP90AA1 JUN HSP90AB1 HSPH1 LDLR HSPD1 DNAJB4 SERPINH1 TNFSF14 CLK1 RPL39 RGS2 HSPA1A

Column: Table3.xlsx-Fig2a_Gene_sets_Mulder_2021-Unnamed_12
Genes (97): TSC22D1 BGN SPARC EGR1 CD59 LMNA TPM1 CCN1 MAP1B FILIP1L PPP1R14A MYL9 CRYAB LCN2 PRSS23 ID3 HSPB1 GPX3 COL4A2 IGFBP4 NNMT IFI27 TNFRSF12A GNG11 NFIB CXCL14 MT1M CTSK S100A16 PDLIM1 IGFBP7 ID1 EPAS1 SUPT20H CALD1 AKAP12 SPTBN1 RGS5 EMP2 S100A13 EMP1 SLPI COL6A3 DCN IFITM1 CRIP2 TPM2 CCND1 MDK AEBP1 CLU PPIC CTTN AGR2 ACTA2 HOPX CRABP2 MGST1 TM4SF1 C1R TFPI DSTN CAV1 LMO7 MGP CNN3 PERP COL1A2 TAGLN KRT8 ATP1B1 C1S PMEPA1 DAAM1 SOX4 COL1A1 EPS8 IGFBP6 RARRES2 CLDN5 COL3A1 SPARCL1 CCN2 TINAGL1 MMP9 TCF4 VCL OCIAD2 MT1E PCOLCE TIMP3 DSP DLC1 F2R KRT18 A2M CYB5A

Column: Table3.xlsx-Fig2a_Gene_sets_Mulder_2021-Unnamed_13
Genes (117): RPS4X RPS5 GSN RPS13 HLA-DRA RPLP0 RPL18A GZMB DUSP5 HLA-DPA1 RPS23 HLA-DPB1 ARL4C LITAF CD1E RPS6 HLA-DQA2 IL1B IL1R2 HSPA8 GPR183 CREM NR4A2 RPS11 RPL3 AREG CKS2 EEF2 PPA1 LTB RPS14 SGK1 CST3 RPS3 HLA-DQB2 CPVL CLEC10A RPL24 HSPE1 LMNA RPL23A RPS27A INSIG1 HSP90AA1 PPP1R15A RPL13A EEF1B2 G0S2 CD69 RPL5 HLA-DQA1 CCND2 HLA-DRB5 EIF3L NDRG2 RPS16 RPL10A RPS18 RPL18 PPP1R14A RPL22 RPL6 RPL15 HLA-DQB1 JUNB CST7 PMAIP1 RPL31 RPL19 HLA-DMA CD1C RPL32 RPL4 RPS20 HERPUD1 RPL37A RPS8 RPS21 ARL5B RPL29 REL PKIB PLD4 BASP1 RPS3A EEF1A1 RPS7 RPL8 RGS1 RPL9 NR4A3 PHLDA2 LGALS2 FCER1A RPS15A PAK1 MYADM RUNX3 NAP1L1 DUSP2 RPL30 RPL7A RPL27A RPL27 RPL11 CD83 SPINT2 CD74 FCGR2B NPM1 SLC38A1 RPS26 HLA-DRB1 CXCR4 RPS2 PTPRE RPS19

Column: Table3.xlsx-Fig2a_Gene_sets_Mulder_2021-Unnamed_14
Genes (111): TNFAIP8 LCP2 IL23A ANPEP PHLDA1 EMP1 PTX3 CD300E TNF ELL2 CXCL3 ATP1B3 EHD1 MMP19 TREM1 CD44 TRAF1 SPP1 DSE RNF144B LIMS1 OSM CCL2 PFKFB3 KYNU TNIP3 APOBEC3A ACSL1 BIRC3 SH3BGRL3 NRG1 NLRP3 CXCL5 GLIPR2 G0S2 IL1A ATP13A3 THBD INHBA TIMP1 BCL2A1 THBS1 PNP IL1B CFLAR PLAUR IL1RN TNFAIP3 NFKBIA MARCKSL1 KDM6B HIF1A MAP2K3 VCAN GK CCL3 CEBPB PDE4B ADM PLSCR1 PLEK F3 MXD1 AQP9 PLAC8 IVNS1ABP SOCS3 PTGS2 CREM SRGN ICAM1 MCL1 TNIP1 B4GALT1 TNFAIP6 PNRC1 CCL20 FTH1 SERPINB9 SLC2A3 SLC25A37 CXCL2 FOSL2 NAMPT ATP2B1 BTG1 WTAP SPHK1 H3-3B ZC3H12A DUSP2 OLR1 UPP1 IER3 SLC16A10 PPP1R15A EREG FNDC3B SDC2 NFKB1 IL7R SLC7A5 LITAF CCL4 SOD2 PPIF CDKN1A SAT1 RNF19B VEGFA CTNNB1

Column: Table3.xlsx-Fig2a_Gene_sets_Mulder_2021-Unnamed_15
Genes (52): VSIG4 APOC1 HLA-DMA HLA-DMB CD59 LGALS3BP HLA-DRA ITM2B HLA-DPA1 HLA-DQA1 APOE RNASE1 SERPING1 CCL18 IGSF6 CD63 CD74 HLA-DRB5 HLA-DQA2 PTGDS PLD3 FCGRT LGMN FABP3 HLA-DPB1 C1QC C2 NUPR1 FUCA1 AKR1B1 HLA-DRB1 PRDX1 HLA-DQB2 LGALS3 ACP5 C1QA SERPINF1 LIPA CD9 MS4A6A GPNMB C1QB TMEM176B MS4A4A CTSD HLA-DQB1 DNASE1L3 HEXA TREM2 CTSC NPC2 GRN

Column: Table3.xlsx-Fig2a_Gene_sets_Mulder_2021-Unnamed_16
Genes (110): ARPC1B MYL12A STMN1 SRP14 ST13 UFC1 IDH2 HSPA8 POMP RGS10 PCBD1 AIF1 PSMA7 TXN TPI1 COX7C NDUFA1 HNMT PTMS COX8A AKR1A1 UBB CHCHD10 HINT1 PEBP1 RPS28 ADI1 GATM COX5B PSMB1 AP2S1 ATP6V1F CAPZA2 NCF4 C1QA ARHGDIB FUCA1 RPS2 PFN1 UQCR10 NUPR1 HSPB1 DYNLL1 COX5A TUBB DAB2 ECH1 C1QC C1QB MGST3 CALM2 CAPG RHOA SDHB CCL18 FTL VAMP8 SLC40A1 LIPA RPL36AL PPDPF HBB NPL SDCBP UCP2 CAPZB ANXA5 UQCRQ UQCRH MDH1 CD81 HBA2 IFI27 ATOX1 GABARAP TCEAL8 RPS18 OST4 NPC2 RPS5 FABP5 VSIG4 PSME2 PSMA4 FN1 COXFA4 IDH1 CLTA AKR1B1 NPM1 COX6C LGALS3 LDHB GSN EIF2S2 CYB5A GPX4 RPL15 PARK7 CTSC SMS MSR1 ARPC5 YWHAH NDUFB2 TMSB4X ENO1 GLUL SLC25A5 SKP1

Column: Table3.xlsx-Fig2b_Gene_sets_Ma_2022-Gene_sets_obtained_from_Ma_et_al_2022_https_doi_org_10_1016_j_it_2022_04_008
Genes (30): S100A9 CCL5 CCL4 NFKB1 CXCL5 CCL20 EGR3 IKZF1 IL1RN CCL3L3 CXCL2 CCL2 INHBA NEDD9 NFE2L2 KLF6 PMAIP1 CXCL8 CXCL1 IL1B SPP1 CCL3L1 S100A8 REL CCL3 IL6 CCL4L2 G0S2 KLF2 CXCL3

Column: Table3.xlsx-Fig2b_Gene_sets_Ma_2022-Unnamed_1
Genes (50): PPARG S100A8 CCL4 CLEC5A IL1B TREM1 EREG FLT1 CD55 CXCR4 VCAN CCL2 TIMP1 VEGFA NFKB1 BNIP3 HES1 S100A9 MAF MIF SLC2A1 THBS1 CTSB TEAD1 MARCO MRC1 CD163 S100A12 CD52 BACH1 FN1 SERPINB2 IL1RN FCN1 CD300E ZEB2 CD44 KLF5 OLR1 HIF1A SPIC CXCL8 ADAM8 CEBPB NR1H3 SPP1 AREG CCL20 FOSL2 RUNX1

Column: Table3.xlsx-Fig2b_Gene_sets_Ma_2022-Unnamed_2
Genes (53): TFRC FOLR2 LPL TREM2 ACP5 LIPA ZEB1 CD63 MRC1 MAF FABP5 CD163 SPP1 APOE CD36 ICOSLG MMP7 TFEC SPARC ATF1 F13A1 CTSD C1QA JUN CD9 APOC1 RNASE1 IRF3 TFDP2 CD80 C1QC LGALS3 CD40LG MMP12 NUPR1 NR1H3 CTSB CHI3L1 HIF1A FOS MERTK MMP9 CTSL TCF4 NRF1 CCL18 CD72 PLA2G7 C1QB NT5E MARCO MAFB GPNMB

Column: Table3.xlsx-Fig2b_Gene_sets_Ma_2022-Unnamed_3
Genes (22): MARCO ARG1 CD80 CX3CR1 HLA-DRB5 HLA-DRA MRC1 CCL2 CD274 ITGA4 CD40 CHIT1 HLA-A HLA-DQB1 TGFB2 IL10 CD86 ICOSLG LGALS9 HLA-DQA1 HLA-C HLA-DRB1

Column: Table3.xlsx-Fig2b_Gene_sets_Ma_2022-Unnamed_4
Genes (37): CXCL9 IFIT1 CCL7 IFIT3 CCL4 CD80 CD86 TNFSF10 CXCL10 KLRK1 IRF7 CD38 C1QA TLR4 IFITM3 LAMP3 CXCL3 STAT1 IL4I1 IFITM1 CCL8 CXCL11 PDCD1LG2 IFI6 IDO1 C1QC CCL2 CASP1 CXCL2 CD274 IFI44L CASP4 IRF1 CD44 CCL3 IFIT2 ISG15

Column: Table3.xlsx-Fig2b_Gene_sets_Ma_2022-Unnamed_5
Genes (14): HMGN2 TUBA1B CCNA2 TOP2A RRM2 HMGB1 STMN1 CDK1 TYMS H4C3 TUBB H2AC13 CDC45 MKI67

Column: Table3.xlsx-SuppFigS1c_Gene_sets_Wei_2024-Gene_sets_obtained_from_Wei_et_al_2024_https_doi_org_10_1038_s41698-024-00660-4
Genes (22): STAT1 RSAD2 MX1 CXCL9 ATOX1 SAMD9L VAMP5 LAP3 TYMP SERPING1 TNFSF10 PSME2 IFIT3 GBP5 PARP14 GBP1 TAP1 CXCL10 WARS1 GBP4 TNFSF13B PSMB9

Column: Table3.xlsx-SuppFigS1c_Gene_sets_Wei_2024-Unnamed_1
Genes (24): VIM CSTB ENO1 GPNMB TREM2 CTSB LGALS3 MMP9 CD9 RGCC SH3BGRL3 CTSD DBI FN1 APOE PKM APOC1 GSN LPL SDC2 SERF2 ANXA2 SPP1 CD63

Column: Table3.xlsx-SuppFig_S1b_DEGs-Upregulated_DEGs
Genes (2007): DHFR LIF DYNC2I2 TMEM158 CENPO BEND6 SLC13A3 AJM1 PDGFRL MYEF2 ZC3HAV1L CPEB1 CSF2 ASIC1 TRIB3 ARHGEF28 DDAH1 EME1 DENND2B CACNG6 SLC24A3 PLEKHG5 SYNE2 FGF5 SIX4 BOK CDC42EP1 SAMD11 CTXN1 C12orf56 MYO6 CDKL2 PLAG1 CHCHD6 AK4 PKP3 VGLL3 CCL28 PDGFA AGMAT SEZ6L2 ATP1B2 DAW1 TRIM55 CAV1 USP18 EFCAB7 ANKS6 GGH AMH FAM20A RBM20 UPB1 HDGFL3 IFIT3 RTL9 DIXDC1 PRIM1 ATP8B2 CSAG2 RRAS2 POPDC1 ANLN CXCL10 DTL BUB1B FBXL2 KIF26B FDCSP OXCT2 CCNA2 PRR11 GTSE1 GNG12 FAM171A1 ATP8A2 SPANXB1 EPHX4 AFAP1 COL5A1 IL36B HIVEP2 AUNIP VANGL1 LRRC32 ARSJ ANKEF1 RTL1 FOXL2 PLEKHH3 BUB1 PDPN MIPOL1 FOSB PAPPA2 EFNA5 SLC39A14 TWIST1 NUF2 MLLT11 CACHD1 IRS1 SDK2 ASF1B RPGRIP1L CLCN2 GAGE12G WASF1 GPR158 GPX8 MMP3 UNG KLF5 IRAK1BP1 CAVIN4 PRR7 CEMIP SLC28A3 RRM1 RMI2 NOVA1 GPR63 TOM1L1 KRTAP2-3 SACK1D ABLIM3 PCOLCE KRT86 CDCA4 PLTP NIM1K HPDL SYT7 ADGRG1 TNIP3 SIM2 LRFN3 FJX1 CCDC85C SULF1 TMEM217 HOXD13 EBPL IL19 ANGPTL2 EYA1 CXCL11 MMP1 PRDM8 SLC6A8 DEPDC1B SPEG IL15RA PCDHGB1 KCNQ5 ITGA6 NCKAP1 ZBTB8A BMPER SOX12 PLEKHA5 H2BC5 FAM131C PDGFRA TPST1 TGM2 DNAJC9 GATA2 TENM3 OSM CAVIN2 TNFSF9 MT1X FLT1 MDK ETV4 DLC1 MLXIPL KIF2C TMEM26 GFAP SYDE2 CSRP2 AMOTL2 CENPH TMEM132A TGFB2 MTCL1 THBS1 TPBG ZIC1 LOXL2 SLC16A10 SLC35G1 SYT16 CAP2 TNFRSF19 UCN2 FBXL7 SHOC1 DNAH14 FSTL3 CERCAM GNAZ CDH24 AK5 CLDN12 GNB3 WNT10B RASIP1 OCA2 ZEB1 EGFR ZDHHC9 CD93 H1-2 LRP4 MID1 MGP TMEM200A STRA6 SHISAL1 TMEM239 ADAMTS14 CDC7 PIF1 LILRA3 PCLO FST CBR3 CDKN3 ST3GAL4 IDO1 ADAMTS16 NAP1L3 INHBA SLC16A2 MLLT3 MAS1 SORBS2 IFITM2 ITPRIPL1 HECW1 ABHD17C CCND3 MYLK NPTXR CTSL MACF1 PLAAT3 GPRC5A FAT1 TEAD3 PRR5 UHRF1 ZNF385D RAB11FIP5 NBL1 WNT7B CNRIP1 HIC1 KRT18 MATCAP2 FUT8 POTEA RFPL4AL1 NEIL3 AMER1 TYRP1 ECSCR PF4V1 SPDL1 CCDC74B DHRS3 MOK CCN4 NACAD SH3D19 KLHL4 AASS GPRIN1 OSR2 PRC1 GDNF WNT5A ITGB6 MACROD1 HOXB5 FGF2 EVA1C CLU CC2D2A ADGRL3 FAM171A2 TP53TG3 HOXB9 FAT4 PEG10 ORC1 FSCN1 SEMA3A RAB3B SH2D2A LAMC1 HNF4G IL33 TTLL7 GDF11 LRP11 SERTAD4 C1QTNF5 TLCD1 PLIN5 CHI3L2 CA12 EBI3 RPP25 SHCBP1 TK1 GGT5 DHCR24 SORCS2 CMSS1 KHDC1 PAFAH1B3 FBXO32 CPNE7 AJUBA WWTR1 CENPU LRIG1 SGCE RIPK4 FHL2 CCN2 DNAH11 PLCG1 C3orf52 INHBE ROS1 BDKRB1 DDR2 CDON RCOR2 PCDHB13 RASL10B KNL1 SERPINE1 CCDC190 MALL ADORA2A STAMBPL1 NEDD4L TRIB2 CLGN AGRN MEIS1 ADAM19 HASPIN FPR1 TJP1 SUSD5 SOCS1 CALHM5 CKS2 ALDH1B1 PRSS3 EDN1 IFFO2 NEDD9 CFAP69 COL6A1 NET1 TGFB1I1 ARHGAP40 CSPG4 FPR2 ADGRE3 AOX1 KANK2 CH25H LRRC49 SRPX2 PEAR1 SPRY1 DAB2IP POLE2 POGLUT3 LHX1 THNSL1 KIF21A TCIM PRR16 CEP97 FAM81A PLCE1 HSPA4L CXADR PCBP4 CCL7 MEOX1 TEX9 GLRB TRHDE F2RL1 SERPINB9 DDN COL4A5 TROAP SAMD12 H2BC21 RTKN2 H2BC4 PDGFRB JAM3 ARHGEF12 RACGAP1 APBA2 USP13 PKMYT1 PMEPA1 SERPINB7 PLAAT4 ADM LRRC17 TANC1 ARHGEF25 IL1RN SCARF1 COL6A5 CHRDL1 GLT8D2 BOLA3 SPMIP3 STC1 PITPNM3 MCM10 WWC1 PERP SOX5 S100A3 SLITRK6 TPX2 TBX20 CDR2L EVA1A SEPTIN5 ATOH8 DOCK6 EFNB3 ADCY6 RAC3 SEMA4F ALDH1L1 WNK4 SH3TC2 EEF1A2 BCL7A GADD45A MLF1 SYDE1 MGAT5B NBPF15 HOXB7 PDLIM1 BNIP3 ABTB2 MSX2 ZP4 DVL1 CIP2A PARD6G WTIP TBX3 VLDLR GRAMD1C KLF17 DNER LAMC2 SEPTIN8 LAD1 BACE2 ISL2 PACSIN3 CFB PTGS2 PROCR ARG2 MMP2 DZIP1 FAM124A PLAUR GPR39 PLPP2 AQP9 LDHA OSBPL6 KRT17 PTPN21 KLRC2 SLAMF1 IGF2 DIO2 NR2F6 PHKA1 PLS3 OCSTAMP DHRS2 ACTBL2 H2AX MXRA7 DENND2A FEN1 POGLUT2 PIMREG NRP1 MMP12 BAIAP2L1 CFAP263 SBSN TEAD2 SMOX DMBT1 FCER2 MYO1C DUSP1 MAGI1 BRINP3 BMERB1 SLC4A3 TLE1 UNC13A FAM111B GLI3 DYNLT5 RBPMS CLMP B4GALT2 ITGB3 NEK2 IL17D LRRC20 TNFRSF11B IGF2BP3 ADTRP DMPK PCDH7 ESAM ZDHHC1 RAB15 VEGFA LNP1 PTPRR NR2F2 OASL BOC LILRA5 NPY4R2 USP2 PAM CENPV VGF DUXA ARHGEF39 MAPK12 HOXD8 GABRA3 KRT80 PARD3B APLN FOXG1 SERPINA1 DOK4 KCTD1 TWIST2 CAMK2N1 STAT4 COL5A3 DPYS PLAC8 IL6 LMNB1 EFNA1 PAK3 IGF2BP2 MYRF MND1 CCL15 MOB3B ENPP1 UBE2T FAM78B SPARC CENPS DAZ4 ECM2 CIBAR1 SAA1 COL6A2 CMBL LOC100653049 EXTL2 MYO1B ETS2 GPER1 SMC4 KRTAP2-1 NALCN SOX9 ALDH18A1 CEND1 SLC6A15 CCDC86 EFEMP2 SAMD3 CDCA7 DIP2C CYP3A7 WDR76 CLDN1 CDT1 FZD8 SLC38A4 JPH2 SYNC RHEBL1 IQCJ-SCHIP1 C12orf75 PRAME SMARCA1 ABCB5 LGALS3BP NUDT11 ADAMTSL1 DDR1 ASAH2 PAX3 BCAM ERFE SUV39H2 SLC25A4 PLCD4 SOBP TMEM231 BCAR3 FSD1 MSRB3 TEX29 VAT1L ZNRF3 KREMEN1 SPMIP6 TTC28 MYH10 FKBP10 COL1A1 HOXD3 SACK1E CGB3 ABCA3 ANKRD29 SLC1A2 TMEM92 NPY4R CTSF ECE1 MCTP2 RBM24 MYH15 SACK1A FOXD1 LAG3 APP LPAR3 CDC42EP5 POSTN RHBDD2 PTPRS PPBP RASSF8 NXPH4 FBXO43 L1CAM C1QTNF1 CCNO MICAL3 CD226 P2RX6 SLC25A22 MMP14 DPY19L2 ZNF608 IL31RA CCDC184 CACNG8 LTBP4 TMEM200B CA9 SPC25 MINDY4 ORC6 ANXA8 IL24 PARD6B SH2D4A CCNB2 ECT2 SPTBN2 CATSPERQ HOXC9 NBPF4 GNA11 C1orf226 SUCNR1 THSD4 SEC14L2 BMPR1A LDB2 F3 KCNJ14 FBLIM1 IQGAP3 GINS3 SLC11A1 IRX2 G0S2 RAB23 C6orf141 ADGRG3 DPT SATB2 SLC30A4 ELOVL6 SMTN CELSR3 CKS1B COL6A3 FSIP1 SPANXA1 PKIG LIMCH1 IRX5 MAMLD1 RAB30 CNIH3 ALPK2 ETV3L FAM222A KIF7 IGFBP3 SH2D5 ARHGAP42 EDA2R BATF2 BICC1 EML5 HIP1R NIPAL1 CCDC85A MICALL1 HELZ2 C4orf54 AADAT SCN8A PRTG BBOF1 PCDHGB5 LAMP3 E2F5 SPACA6 IKZF2 SOCS2 ZP1 UCHL1 ARFGEF3 TNFRSF25 OCIAD2 KIF11 IFITM1 DUSP14 OTUD7B CPT1C FGF13 AGTR1 HOXB6 SEMA4C MPP3 CILP2 S100A12 MYPN B9D1 VTN CTNNAL1 TMEM178B GCKR SNAI2 FZD6 DCN TSPAN9 CDKN2C ADGRL2 RUMY1 RAPGEF4 BMPR1B CFAP45 MSX1 MEIS3 PGF MAGEF1 MCM8 PAQR5 DCC FMN2 CCL2 H2AC25 LOXL4 H2AC19 RAB13 IFT22 CPS1 KIF20A SPRY4 TSPAN6 SLC6A9 PPP1R13L SPAG5 HBEGF GLIS1 NEDD4 CHEK1 CCNB1 POFUT1 ABI3BP FLG GAPDH B4GAT1 EREG NKX3-1 EMILIN1 PRRT2 SYNM S1PR3 FANCA PSAT1 CFAP96 CCNJL CHRNA5 CCDC138 MMP7 CCDC74A LRRC8E WDR62 KIF18A SPRED3 POC1A CEP55 PSG4 NLGN2 CXCL1 CIT CTTN ACTL8 SYT14 GNG4 NCAPH ANKRD34A NAA11 BIRC5 PLAAT1 TMEM132B PALM2AKAP2 CCNF FBLN5 PARD3 PI3 HOXD4 TET1 HES7 MCAM THBS2 LRIG3 KCNK2 EHD1 ASPM DSEL STEAP2 RBKS P2RX5 FOXC1 CYP27C1 TGFBR3L ARTN LIFR RAI14 RGMB LRG1 HOXC6 ATN1 SERPINB3 C1R FAM229B LRRTM2 CSGALNACT1 PLEKHN1 NEXN ALDH7A1 NR2F1 DDIAS MOCOS NEK10 BDNF APBB2 SAMD15 CENPE FKBP9 SSC5D SYNPO WNT5B YAP1 CT55 NCS1 DIAPH3 ROBO4 SCML2 GPAM ACOD1 MET KIF4A FOSL1 STMN1 FNDC5 ESM1 CENPA TSKU CCL1 NPAS2 PWP2 MDGA1 ZNF827 CYB5R2 CENPN P3H2 MMP16 CGREF1 LAMA3 MECOM SERPIND1 SCHIP1 DLX1 GPC6 CLMB PCDH9 SGO1 OSMR WEE1 FOXM1 IL1A FANCI AMIGO2 CCDC188 SPATA9 C14orf132 FASN TSPAN7 COL12A1 NES HRH1 PAX6 CCL13 DEPDC1 CRACR2A MARCHF4 STEAP1 STC2 DNA2 YES1 E2F1 EBF1 EGR1 PSG9 RFC4 COL13A1 MME ZNF507 SNAI1 APOLD1 FOS HYAL3 CCDC85B CSF1 GALNT16 ANKRD33B PDCD2L NANOS1 ISM1 SCD PFN2 RAD54B TBX2 FGFR1 MUCL1 AKAP19 ALOX5AP PLOD2 CYP3A5 AQP1 PPFIBP1 TRIML2 HOXC8 BAIAP2L2 TFAP2A H2BC13 PTHLH NCAPG2 S100A2 TFPI2 SLCO1B3 TMEM67 COL16A1 HROB UBD CLEC4G ERCC6L ABCB9 TMEM54 SLC9A5 ANGPTL4 CHAF1A BEX3 GPR143 MAPK11 CCN1 BRSK1 IRX3 HSPA12A TMEM204 AMOTL1 TECTB LARGE1 FAP TMEM201 SNX7 PRDM5 TRIP13 XRCC2 POF1B MYO5B FAM167A RTKN MOXD1 C10orf90 BDKRB2 CD320 KRT81 MZT2A SAPCD2 ZNF771 ZFPM2 SAGE1 EPOP CYP19A1 FOXF1 AP1M2 GRAMD2B HTR1B SERPINH1 GBP5 HOXB8 ZIC5 PODXL SMKR1 TNNT1 CFAP300 POU3F2 MT1F BMP6 LRRIQ1 CDCA5 PTPRG DNM1 HAS2 SLC25A10 GJC1 FRMPD3 LILRB1 RFPL4A FGF1 BCAN NECTIN3 SCARA3 STIL ADRA1B PTPRK CCL4 CASP5 SNX25 SLC14A1 F2RL2 PDE7B PCDH10 MCIDAS SERPINB2 LYPD1 MAGI3 SAMD4A ANKRD18B PSPH RHOH CENPK CACNB3 TEAD1 AHDC1 GINS2 CATSPERT LAPTM4B IFITM3 MAGEA1 H4C15 LRRC2 KLHL23 H2AC8 PSMC3IP FIGN NOCT LTBP1 JAM2 RAD54L BNC1 TMEFF1 GPR176 EPB41L4B HECW2 ADAMTS12 PTGFR CYB5D1 MMP15 NEO1 TMEM156 GPC1 SYT1 PRRX1 SPAG4 IGF2BP1 RPL39L PRSS23 HOXC11 LIMA1 PITX1 PDCD1LG2 WDHD1 PCOLCE2 TNS2 GALNT5 PPP2R3A MTCL3 NR5A2 ATP8B1 TBX18 DDIT4 SERPINB4 POPDC3 NPDC1 SLC26A9 PLCXD2 AZIN2 CSMD2 MORC4 CSRNP1 SPANXC STYK1 KCNQ3 RILPL1 DMWD PLXNB3 VEPH1 TM4SF1 JUN SPC24 ADAM22 REEP2 KIRREL1 DGKI SCG5 PIERCE1 CDKL1 HES1 LRFN5 ARHGEF19 VAX2 HEG1 SRM SRPX PPFIA3 WT1 ETV1 PCGF2 KIF15 PDLIM4 IER3 SHANK1 TACC2 FRMD5 CARD10 AFDN PLK4 NDC80 LPAR4 IFT56 USP53 ANK3 FBN1 HMGB3 NAV2 DTX3 KRT15 TOP2A KAZALD1 LIN28B TMSB15A GOT2 THBD SKA3 RHBDF1 STX1A METRN PAPLN MAGEA2B CNTNAP1 COL7A1 EGFLAM LRRC15 MAGEA10 HES4 SIGLEC12 KIAA1671 LMNB2 P4HA2 LOC107984449 ITM2C DACT1 PTN CEP126 BCAS4 GPT2 DENND5B TYRO3 VCAN BRSK2 FAXC PLAU LAMA4 SERP2 FSTL1 HAS1 DNAJC22 RRAD C10orf67 DBNDD1 SLC25A37 IFIT2 LY6K ALDH1A3 CCDC102A FLNC ERRFI1 POU4F1 MELTF RRM2 PGBD1 ELFN2 F2R CORO6 KLC2 ADGRF4 WASF3 DLG5 CACNA2D1 TREM1 ID1 NTNG1 VMO1 CENPM USP43 GCAT ASB9 SERPINA3 KIF18B NCKAP5 CCL5 ADAM23 TRPM6 OBSL1 ADGRL1 HJURP PITPNM2 REXO2 INAVA ACP6 PRDX2 MKI67 C17orf107 EVC ADAMTS6 CFAP54 CDCA8 ATP9A MAGEA2 CCL3 CCL20 NGF VASN ADGRE1 RUSC1 NDFIP2 ADRB3 FAM216A WNT3 TRPC1 DUSP5 PNPLA3 H4C14 RGS17 MRC1 HOXD9 PARVA EFR3B CNNM1 RYR2 PPA1 UBE2S PASD1 DLX2 MORN4 ACOT7 GAS1 PLK1 SMPDL3A GATA3 KIAA1549 IL12A E2F8 SERPINA9 GYPC ANXA8L1 NFIX LOXL1 DYRK3 REP15 SLC38A5 IL36RN CCL3L1 DPF1 FERMT1 TSPAN5 MYLK2 SPATC1 SEMA7A DPP4 TARP BRIP1 CCM2L RAB6B PSG5 TMEFF2 EPHA5 NALF1 BCHE GRIN2A ECM1 TENM2 NXF3 BLK FIBCD1 STK32A TGM3 MYBL1 MTHFD1L ITGA2 CNKSR3 RTN4RL2 EXO1 C1S LHB IGSF9 ZWINT GPR19 HSPG2 NFIB TRABD2A IL36G ALS2CL EPHA2 PLXNB1 POLQ SYBU POLR1G DKK1 CGB2 MTMR7 CENPI PYGO1 APCDD1L DSCC1 HOXB4 STON2 TUBB3 HTR1D AFAP1L1 PCDHGA1 AURKB ASAH2B C11orf91 OSBP2 GRPR LOX ARHGAP23 PTPRU ATAD2 GOLGA7B ADGRG5 UBE2C TLCD5 GALNT18 CSF3 KCNG1 SLC41A1 C1QTNF6 TEDC2 LRP6 CISD1 STAC SPOCD1 TUBB6 PAWR MYBL2 ITGB4 KIFC3 SLPI CCDC80 SLC27A5 KIF5C RTL3 HELLS CBX2 ARHGAP11B PTPN14 SMAGP FAM167B TMPRSS15 CXCL3 RND3 SLC35G2 HSPD1 SIX1 RTL8B NAT14 GPSM2 TGFBR3 CXCL2 RBFOX2 S100A13 CREB3L1 SHC3 RP1 SPINDOC SPANXD OIP5 RUMY3 FIBIN OXTR TYMS MCM2 AMOT HTR1F GABRQ HLTF AHNAK2 PHLDB2 KREMEN2 CSAG3 NRSN2 PTPRF SLC2A1 ANKRD22 WNT9A TMEM45B GPR83 NEIL2 SMAD3 RAB17 ESCO2 TRAF3IP2 MYO10 ZNF512B TMEM40 NNMT SACK1H CT45A3 MFAP2 SYNGR3 LPIN3 RANBP17 TRPC4 ADGRB2 CKAP2L RIPOR3 LRRC31 AK1 CRIP2 AGAP1 CNN3 ZDHHC11 RGS16 DMKN RADX ARHGAP39 CPNE5 KIFC1 TFAP2C NID2 NFATC4 CDKN2D DPF3 CHAF1B PIH1D2 ULBP2 FHL1 SKA1 NTSR1 MCC TIE1 PROM2 RFX8 MAGEA3 LYSMD1 GLI2 LRRC1 CCND2 TEX11 NLRP11 BFSP1 DUSP4 FOXL1 SLC35F2 NDRG4 CDKN2A CX3CL1 ENAH PANK1 IL13RA2 ANO3 TTK MSANTD3 TMEM106C IL7R ITPR3 GNAI1 BAMBI RAET1E GLIS3 PAPPA FOXC2 PIM2 NGEF CHIC1 SFRP1 LOC105375816 EHD2 GULP1 NIPAL4 ADM5 SH3PXD2B UCK2 PLPP4 CIART SELENOM SLCO4A1 LAMB1 CDC45 CAND2 CKAP4 KDELR3 TRIM46 ERBB2 LUM EXT1 RHPN2 LARP6 XDH C5orf46 NPTX1 NTF4 CCDC78 CYB561 NT5E TMEM14A LIMK2 LOC105375817 PAQR7 CSNK2A3 SEMA5A PFKP POU3F3 TUFT1 STAP2 TPM1 MPP4 RNF207 DKK3 LZTS1 H2AC6 RCAN2 CDH18 NCAM2 COL27A1 TMEM236 TENT5B TEAD4 EML1 SALL4 DCBLD2 OXCT1 FANCG PLS1 DYNLT2B MTSS2 NOG NEGR1 RCN1 CEP250 C1QBP RIBC2 PTK2 PLIN4 HBE1 PYCR3 CPA4 RAVER2 DHCR7 CDCA3 FN1 TRPA1 LTBP3 HOXC5 FHOD3 ENO2 ZFHX4 PPIC TMEM44 RUMY2 ZNF367 MCM7 TREML2 ITGB8 FZD4 CEP112 MATN3 SPTLC3 CXCL5 SETBP1 PLSCR4 MMP24 TOX2 SAA2 MT1E MAGEA6 ITGA1 CASKIN2 JCAD IFIT1 IFI27 MAST1 KIAA1755 MC1R PMAIP1 CXCL8 CBARP SORBS1 PRSS22 IL1B BICD1 ADAMTS17 TNFRSF12A PDE5A GSTA4 SPSB1 C21orf58 PANX2 CT45A10 GPRASP2 TONSL RHOBTB3 ITPKA CD82 S100A9 CEP170B CCL18 SLC2A4RG EPN2 SH3RF3 ROBO1 PSRC1 PLK2 GPR3 C8orf48 KLHL29 NTN4 MUC1 IL11 TRIM32 MYEOV CALD1 PKIA CCL8 PLP1 CXCR5 PAX9 IGFBP6 SLC25A23 STMN3 DLK2 ACP7 CCL23 IL32 ZNF365 PARPBP H2AC18 HEY1 STPG1 P3H3 PCDHB14 LMO7 SMIM10 AMTN SCN2A RUBCNL DBN1 OTX1 APC2 CLSPN DOCK9 AURKA FLNB BOP1 TFR2 RUVBL2 TERT KCNN3 C12orf57 STEAP1B LNX1 RUVBL1 TMEM198 DSP CFH DNAH2 PTPRB MTFR2 MT2A MAD2L1 SNAPC1 SOCS3 NEK11 KRT34 PRKAR1B TFPI CCDC34 ADAM12 MSANTD3-TMEFF1 BCL9L LHFPL6 TMEM171 MYO7B CNTN1 ANKRD30B TCF19 ASAP2 PHLDA2 KCNIP3 PKN3 TRNP1 CHPF FCRLB INPP5J MAP1B CLBA1 CISH HOXB3 ZDBF2 PRKCA TMEM237 MAP9 SCN1B LILRA1 AEBP1 KIF3C FOXL2NB CNOT12 MEIS2 PXDN GBP4 RNF182 CD1B GRIN2D PLA1A MUC15 SCG2 RASGRF2 SDC1 P3H4 SYN1 ZNF792 ANKRD13B CCNE2 CDCA2 DNAH5 INSYN2B SLC37A3 TMEM47 IGFBP4 CHN1 DNMT3B CENPF CSNK1E OR51B5 COL4A6 SPOCK1 LAMA5 PTCH1 ZFTA TLCD3A DPYSL3 CCDC150 FBXO17 RAD51 PLAC1 EN2 NMNAT2 LAMB3 IL12B NCAPG WDR54 SCARF2 ARC RGS7 PROS1 SDK1 TLE2 ITGA3 CTPS1 CCBE1 MEX3A SLC41A2 LAMA2 DLG3 APLP1 IL2RA ADGRA3 CCN5 RBMS3 DYNC2H1 GXYLT2 LRATD1 WFDC3 PYCR1 SULT1B1 SH3RF2 ZIC2 GAS6 BMAL2 GNG11 STRIP2 MNS1 SERPINE2 PLCD3 ELOVL7 CCND1 SYNJ2 CYP27B1 S100B VNN2 CAV2 MMP10 NAMPT CYP24A1 IFT57 MLPH EPHB4 LDHB AXL CMKLR2 KCNH1 LURAP1L CDCA7L GATA6 TICRR TMC7 HOXC10 GEM VEGFC RNF152 ADAMTSL5 CFAP20DC GLIS2 PTTG1 LRATD2 OR51B4 PTK7 OSBPL10 APBB1 TNC PXMP2 PLEKHF1 NAV3 CXCL6 MMP9 ETS1 RGS20 ENTREP3 GOLM1 ZNF462 E2F7 NRN1 CRLF2 B4GALNT1 TOMM34 DEPP1 BATF3 ANTXR1 KIAA1217 CORO2B FERMT2 RETN MUC6 NDP NPHP1 IL37 IGFN1 NUSAP1 SHANK3 COL8A1 GPR161 KRT7 SOX7 EPS8L2 DNAAF3 CALB2 ABCC6 TMEM45A SLC9B2 ARL9 PF4 LIAT1 CNIH2 HMGA2 LAT ZNF280B POLR3G RAB27B PBK GNAO1 SLC39A12 FAM227A CDK15 CEP70 B3GNT9 PLXNA4 TGFA S100A16 KCNJ15 NTM INPP4B SYTL2 COL17A1 PKNOX2 COL5A2 MPP2 KHDRBS3 SLC38A1 NUMBL DMTN FLRT3 SEMA3B HMMR ASAP3 CAVIN1 PLAT FRMD6 TRAM1L1 SIX5 H3C10 CTHRC1 NOX4 FAM133A SGO2 HOXC4 CAVIN3 ANK2 MDH1B HOXB13 MCM4 KIAA1549L RGS4 PRICKLE2 ADGRG6 C8orf88 FGD1
